Gene lists read by software from the paper's tables and supplementary files (Rummagene). Names were converted to human gene symbols, whatever the organism studied; row order is not kept.

Genes (8): ARMC3, CPNE5, IGF2BP3, ITGA9, PCYT1B, RASA4, SLCO5A1, TSPAN9
Column: 41398_2018_Article_237.nxml--Unnamed_0
Caption: a calcium-dependent lipid-binding protein called Copine 5 (GS = −0.416, p = 0.003) (Table **1b**)  Top ten genes from the royalblue module with the highest gene significance valuesCPNE5PCYT1BRASA4ARMC3MT-ATP6ITGA9SLCO5A1IGF2BP3TSPAN9MT-CYB

Genes (33): ABCC3, AKR1C3, ARMC3, CABP5, CCDC175, CMBL, CPNE5, FRMD4B, GASK1A, GPR55, GTF2IRD2B, IGF2BP3, ITGA9, LIPH, LYRM4, MARCO, MORC1, NDST3, OPHN1, PARP16, PCYT1B, PDGFA, PLD4, RASA4, RASA4B, SLCO5A1, SPOCD1, ST6GAL2, TMEM40, TRHDE, TSPAN9, VEPH1, ZFPM2
Column: 41398_2018_237_MOESM5_ESM.xlsx-Supplementary_Table_2-Unnamed_1
Caption: In all, n = 50 BPAD patients of European ancestry (Supplementary Table **1**)  suppl tables

Genes (42): ABCC3, AKR1C3, ARMC3, CABP5, CCDC175, CMBL, CPNE5, FRMD4B, GASK1A, GPR55, GTF2IRD2B, IGF2BP3, ITGA9, LIPH, LYRM4, MARCO, MORC1, MT-ATP6, MT-CO2, MT-CO3, MT-CYB, MT-ND1, MT-ND2, MT-ND3, MT-ND4, MT-ND4L, NDST3, OPHN1, PARP16, PCYT1B, PDGFA, PLD4, RASA4, RASA4B, SLCO5A1, SPOCD1, ST6GAL2, TMEM40, TRHDE, TSPAN9, VEPH1, ZFPM2
Column: 41398_2018_237_MOESM5_ESM.xlsx-Supplementary_Table_2-Unnamed_2
Caption: In all, n = 50 BPAD patients of European ancestry (Supplementary Table **1**)  suppl tables

Genes (9): MT-ATP6, MT-CO2, MT-CO3, MT-CYB, MT-ND1, MT-ND2, MT-ND3, MT-ND4, MT-ND4L
Column: 41398_2018_237_MOESM5_ESM.xlsx-Supplementary_Table_4-Supplementary_Table_4_Summary_of_royal_blue_module_genes_represented_in_the_top_two_IPA_canonical_pathways
Caption: In all, n = 50 BPAD patients of European ancestry (Supplementary Table **1**)  suppl tables

Paper: PMC6125294
